Paper: PMC7988322
Source: Rummagene, which extracts columns of genes from supplementary tables. Genes are given as human symbols even where the study used another organism, and not in the table's order.

Column: main.nxml--Fragments_name
Caption: The primer set was synthesized by Life technologies, and reported in **Table 1**  SREBP-1 gene primer sequence, fragments’ length and annealing temperatureF1F2F3F4F5F6F7F8F9F10F11F12F13F14F15F16F17F18F19
Genes (11): MAMLD1, F10, F5, F2, F3, F12, F11, F7, ATP5PF, F8, F9
